Gene lists read by software from the paper's tables and supplementary files (Rummagene). Names were converted to human gene symbols, whatever the organism studied; row order is not kept.

Genes (1505): STIP1, CHD4, PLCL2, ZSWIM9, SYNE1, STAT5A, EEF1G, ZFP91, FOXK1, NAPG, SAFB2, SLC25A3, UBE3C, PSMC6, FLNA, AFG3L2, TNFAIP3, ASCC3, VKORC1, DHX37, RPL32, SHCBP1, PRPF3, ABTB2, HNRNPK, TRIP4, TUBGCP4, SP1, PCBP2, NIPBL, ADGRG1, RPS12, NUB1, RBM33, PNN, APRT, NUF2, HGH1, RPS3A, ZCCHC17, AGL, AKAP1, ZNF598, RPL34, CLASP2, KIF15, POLR1E, JUP, MCM3, NUP93, TOE1, SMG9, RDH11, PURB, MICOS10, ADSL, UNC13B, NOC3L, CRBN, DAG1, VCL, ALDH5A1, POLRMT, RNH1, EIF4B, GNPAT, POLR1G, DNAJC2, UBE2D1, GYS1, CLN3, SORD, ANXA7, CMAS, MAP7D1, BZW1, GOLGB1, RAN, ATXN10, PNO1, SREBF1, FHL3, FLAD1, KPNA2, MYO9A, SNX6, UCK2, ANLN, VPS26B, CEP170, KDELR1, RPSA, REXO4, NANS, EIF3F, AVEN, CEBPB, ACIN1, ESRP2, TBCCD1, PSMC2, TRAFD1, AFG2B, SMURF2, PPP1R10, AKAP8, GSR, PKM, ARAF, MACF1, UBE4A, EXOSC9, TPRN, SYNE2, SKIC3, GNL3L, PREPL, KIF21A, NUSAP1, ATP2A2, LIMD1, GPATCH8, OAS3, DDX39B, PES1, LAGE3, CTPS1, SMC1A, MISP, POLA2, NCAPD3, ABCD3, BLOC1S3, PPOX, IPO13, CAPZB, NFATC4, POLE4, ZNF512, TMEM209, PTDSS1, POLR1A, PTGES3, EPHA2, RING1, ERLIN2, EIF4A1, MIDEAS, MALT1, ALG5, GPD2, AHNAK, UQCRC1, ERCC3, DHCR7, ANAPC7, ADAM10, PAPSS1, RNF214, RDH13, INTS3, SCAF1, DDX6, NOC2L, PTPN23, IGF2BP3, DDX39A, DNAJC21, ZNF106, PRPF38A, ARHGEF18, ATE1, DDX54, FOXF2, IPO5, RARS1, PDLIM1, HOOK2, FARSB, MLKL, G6PC3, JPT2, SND1, PPA1, MAP2K3, GPHN, PEX19, UBE2L5, PRXL2A, DYNC1H1, BOP1, WDR43, CHD8, TTC27, USP1, ZZEF1, LRPPRC, SKP1, MBD2, PCLAF, ALDH1A1, MDC1, TMEM120A, ACTR2, LIMCH1, SFXN1, SOD1, PRDX5, SEPTIN7, IDH3B, MPG, VWA8, CPNE1, ELP2, GATAD2A, ADAM15, MPHOSPH10, ADO, MTA2, MYO15B, IRS2, SIVA1, RTF2, RPL3, RPS28, RPAP3, PYCR2, NOP2, ESYT1, CUX1, DENND4C, EIF3J, TMOD3, NCAPH, VWA5A, CHAMP1, MACROD1, ACSL3, CLIC3, GTPBP6, NCAPD2, NOL8, RNF114, HAUS7, HSPD1, RASSF7, TES, STARD7, NFIC, PRKDC, CDK2, KIAA1671, CAP1, WDR46, TRMT112, DDA1, KPNB1, RRP1B, PRDX1, NUP62, CSDE1, COPB1, GLRX, PAF1, ARMC1, RIN1, TUBB6, COG5, HNRNPF, CKAP4, CIP2A, AKR1B1, NCBP2AS2, ARHGAP29, WDCP, TRIP13, CCT4, TCOF1, PPM1G, ATOX1, DOCK10, ZNF638, BABAM2, NOP9, PSME3, PPP4R2, PPIA, CNP, STK39, SOWAHC, LY6K, NUBP1, KDM3B, MTG2, NSUN2, TXNDC17, PRXL2B, SACS, TRMT1L, CPT1A, EXOC5, DBN1, BST2, STAT1, GFUS, TXLNG, ALG1, CELSR2, POLR2B, CKB, SLC25A5, STAU2, THOC1, NDUFA10, CPTP, FOLR1, OGT, PGK1, ARHGEF12, FLYWCH2, SRP9, SDHA, MCMBP, TBC1D4, DOLPP1, ZFC3H1, IPO9, GAPVD1, MON2, KNTC1, NUP205, AIP, AP1G1, FN3KRP, SAC3D1, TACC1, ANXA6, CDK12, IQGAP1, CTR9, TAPBP, ETHE1, UBR1, NT5DC1, G6PD, PHF10, CLIC4, PPP2R5D, EFHD2, RO60, YAP1, NASP, AUP1, TRMT1, GSTM3, PRC1, GMPPA, IVNS1ABP, WASL, DST, ZNRD2, IKBKB, XPO6, NUP155, EBNA1BP2, UBE3A, RPUSD3, IPO7, RRP12, RANBP2, HLTF, EP400, DHX9, EARS2, RCC2, DUS2, FUBP3, CA7, RACK1, ESD, EIF3G, DCK, PRPF8, BUB3, ANXA1, RPS27, DCUN1D5, RAD18, STEAP3, MPV17L2, NR4A1, COPA, TBC1D2, ZBTB21, DCPS, TJP2, UBR5, GRPEL1, MFSD12, HERC1, RPL18A, RPAP2, ARL6IP1, MCTS1, NIP7, OTULIN, HSD17B10, MYH9, FTSJ1, GPRC5A, RPL18, KNOP1, TUBA4A, CHEK1, PSME2, CDC123, OPA3, NTMT1, TM9SF1, BAZ1B, INPPL1, MSTO1, SPPL2A, KLHDC4, IMPDH2, DDX17, GCN1, PLOD1, DDX1, URB2, GGCX, SAP18, IGF2R, MFF, USP34, RPS15A, ARHGEF2, ELP1, ECPAS, ASS1, BAG3, RNF213, AKAP13, UBR4, NOL11, KHSRP, RPS20, PFKFB2, PKP3, HEATR1, C12orf57, IQGAP3, STUB1, PYGB, PPL, DTYMK, MT-ATP8, NUP88, MICU2, CSTB, FOXJ2, KIF23, ABCD1, CTTNBP2NL, PHAX, IARS1, FASN, SNU13, SHC1, TAF6L, HGD, PSMC4, UBE2S, FSCN1, HCCS, NCBP1, HMGCS1, ALDH9A1, CARD10, NKRF, NACC1, ARF4, OTUD6B, GART, RNF40, YJU2, NDUFAB1, NUBP2, STAMBPL1, ATRX, ZC3HC1, CDAN1, NUP50, CAND1, SNX8, PFN2, MDN1, ACAA2, RIPOR1, TBP, VHL, SUGT1, HSP90AB1, INTS8, SQSTM1, PHLDB1, TRIM47, USO1, PDS5A, CHCHD2, GLCCI1, STRN, PTGES2, STRIP1, SLC46A1, SMARCC1, POLR3B, ZC3HAV1, DDX46, MRPL58, ZNHIT2, HACD3, SENP3, CAD, WFDC3, TCF12, GIGYF2, MYBBP1A, EXOSC7, GTSE1, RPL6, DLGAP5, SPART, HNRNPL, FN3K, TIMELESS, PHAF1, UTP11, HTATIP2, SENP1, RSF1, CNNM4, C19orf73, TUFM, ERI1, FHOD1, WDR33, PLEKHA6, SLC25A19, NLRX1, TPR, BPTF, CARS1, EIF2S3, DHCR24, MGST1, AIG1, EIF3A, NDC1, MVD, RNGTT, CKAP5, PCID2, ARMC8, C18orf21, HDAC1, UQCRC2, CAST, PATL1, HSPH1, MAP7, TRAPPC1, NOP56, SPCS2, NAA10, DAGLB, BORCS7, ATXN2, NFKB2, CCT5, RBMXL1, RPS11, DSTN, PTGR1, RASSF2, USP10, RHOD, RPS2, SPTBN2, ZNF346, NCDN, RICTOR, SLCO3A1, KIFC1, ACADVL, USP16, PDE3A, DECR2, DHX57, TRIM25, PML, SCRIB, PARN, VIRMA, CARMIL1, TSPAN13, KLC4, MSH2, TANC1, LRRC40, NUP153, STT3A, NUP54, PCM1, XPO5, MCU, SMNDC1, DDX5, AHCYL2, SEC13, CENPM, UBE2O, SARS1, MED16, ACAT1, CNN2, ANKHD1, MT-ND3, GLE1, TSLIG3B, PI4KA, CAT, QSER1, RTN3, LIN7C, CTTN, FKBP8, EEF2, PMPCB, SRRT, COG8, PAPSS2, RPS5, TLN1, FGD4, WNK2, DDX3X, HTATSF1, CHUK, AHDC1, COBL, TCF25, CLTC, ELP4, SRPRA, TBC1D15, PSMC3, ERMP1, PDXK, PHC3, SEPTIN10, NONO, FANCD2, CBL, ILK, HMGCL, ANP32E, MYO9B, PPP1CB, ARL2BP, AFAP1, TRMT2A, RRP1, ABHD16A, ATAD2, DAB2, SLC38A1, RPS27A, COXFA4, TAGLN2, SASH1, SMARCA5, ATG4B, HNRNPUL2, AIMP2, GEMIN4, COG4, RRP8, WDR45B, NELFCD, TARBP1, DDX52, NELFB, PGAM5, PRMT1, DDX59, DFFA, DYNC2I2, MAPKAPK2, SURF2, PFKP, GSTO1, PELP1, PLS3, RRBP1, USP8, EIF6, TRAF2, SMAD2, SMAD3, SKIC2, SHTN1, ANKLE2, MCM5, MGMT, ARV1, PRDX4, ABCE1, RPL30, TXNDC12, SETX, PIN1, RPTOR, EIF5B, LRRFIP1, CS, USP24, HECTD1, RNF113A, CHD3, ACAA1, ACLY, NFU1, MCM6, RAD50, OGFR, PHGDH, TAF10, HLA-C, ERCC4, SLC25A24, SLC43A3, SLC25A20, SLC25A22, VARS1, USP48, NIBAN2, SUN1, HSPA8, PRSS21, ACAD9, TDRKH, BCLAF1, REEP5, CDK5RAP2, RPL11, CRIM1, MTFR1L, OTUD4, S100A11, SMC2, NCAPG2, KBTBD4, NMRAL1, SPTLC1, NSRP1, ATAD1, TXN, SOAT1, NAA15, UBE2V1, RELA, ATP1A1, MRI1, STK25, CTDNEP1, PLCB4, TRMT61B, SPATS2L, ELF2, UBR2, MFSD1, PNP, GSDMD, TCF20, POGZ, EGLN1, MMAB, VCP, DNAJB4, EGFR, U2SURP, GNB2, NOP16, VKORC1L1, HUWE1, SLC1A4, PTPRD, NUP214, PPP6R3, PLOD3, INA, TMEM214, EIF3C, INTS1, PRPF6, NOL3, OCIAD2, NUP107, SAMM50, VASP, MARCHF5, EPPK1, RAB40C, CHORDC1, AQR, RFC2, ELOVL5, CDYL2, TECR, HMOX2, STX16, ZKSCAN1, ARAP1, HELLS, MEPCE, XPOT, BAZ2A, INTS13, TOMM40, NHLRC2, TTF2, SCYL2, ECT2, RDH10, RAB14, SART1, CHTF18, RPS3, SRSF3, RBM26, MAPK10, MTOR, HKDC1, ALDH18A1, AKAP8L, DIAPH1, ATRIP, CFL1, NIFK, UVRAG, JAK1, HEATR3, ARFGAP3, ALKBH4, LYPD1, TARDBP, EPRS1, CCDC47, PLIN3, ORC5, CLUH, DHRS3, ZBED8, PDXDC1, YTHDC2, NSF, ASF1B, PLEKHA2, PHF12, BZW2, CSK, AQP3, MTHFD1, OGA, PSMD12, USP7, NNT, POP1, RPL24, OSBPL10, MTR, ENO1, NPEPPS, OAS1, SCRN1, TNK1, GFPT1, EIF4G1, CDC42BPB, MRPL43, PPP1R3D, FLNB, ORC1, MARS1, UBA6, RPS6, RPL4, EZH2, GSK3B, EIF5A, GLMN, SACM1L, NHERF1, METTL9, ZC3H7B, USP9X, AHCTF1, ROCK2, TM9SF3, EIF3B, ATM, CASP8, GOLGA3, HUS1, ANAPC5, RAD54B, PGLS, LTN1, SEPTIN9, CHERP, ANKRD11, HERC4, MYOF, TRMT10C, ZNF592, FRG1, TEX264, EDC3, CCT7, ARID1A, PIEZO1, ARL6IP4, GTF3C3, SAPCD2, CARD14, GTF3C4, TNPO3, STAT5B, LARP1, CCDC97, ZEB1, SUGP2, PIAS4, ADAR, C19orf25, TIMM17B, TK1, STK38, GTF2I, TMEM50B, TAX1BP1, DIDO1, STRAP, SPC25, DIAPH3, FAM120A, RAPH1, SYNPO, PLA2G4A, RAP1GAP, TSR1, ABCF2, DNMT1, EDC4, DNM1L, SPAG5, PTPN12, ARHGAP42, MKI67, HCFC1, PBK, UGP2, ITPR3, LRRC47, CSTF2T, ANXA11, HDGF, DDX24, CTNNA1, PREB, DTL, ITPRID2, LMNA, PCK2, EPB41L1, ANKRD54, C1orf35, CDC37, MMS19, ATP5PD, EIF1AD, SGTA, PARK7, PDCD6IP, SH3BP4, THOC6, NUP98, YWHAQ, ATXN2L, PSMD7, LARP4, TIGAR, ACSL4, RPL12, GBF1, HPCAL1, PUS7, NUP160, GNL3, CCT2, UBN1, APOBEC3C, CENPF, SUPT16H, CMPK1, MAP1S, LAS1L, CPSF6, AGK, RRS1, SORBS3, RETREG2, FAM8A1, SF3B3, PLEC, MYO10, WAC, PDCD4, TUT4, PRPS1, GOLPH3, TGM2, RIF1, XPR1, CCNB1, AKT1, PARVA, INTS7, PRP4K, RHOF, CHMP5, ZMYM4, UTP20, SEC23IP, MAPK3, ARPIN, NUDT16L1, PTRH1, RAB12, CNOT1, SCAF11, COG7, SNAP23, CLTB, PFAS, VAT1, SNRPF, MFN1, NHSL3, NXF1, CLIP1, NT5C2, TCAF1, NDUFS6, ATP13A1, LANCL2, GAPDH, MKRN1, USP3, CBX8, CCT8, FHL2, SUPT5H, PIP5K1A, TXNRD1, PPME1, GCLC, SLC39A8, SMARCC2, SEC16A, HEATR6, HSDL1, TRAPPC4, GNL2, BIRC2, BBX, TIMM10, NEK9, RPLP0, SMC4, SRRM2, PRPSAP1, SF3B1, TOR4A, NOSIP, SNRNP200, NDC80, NIT2, AHCY, C8orf82, SEPTIN2, BRIX1, NPM3, RBPJ, ARMC6, NES, TBC1D24, CBS, MGLL, AAAS, BTF3, TSPO, DCXR, MTARC1, SLC61A1, INF2, G3BP1, PIK3R4, ANKRD17, TPP2, DNTTIP2, ATP5F1C, BRD7, NAT10, UBE2T, UBE4B, GSDME, AURKA, TTF1, NAV1, EXOSC4, TFIP11, TRNT1, NOL6, CDCA2, PEMT, SRSF6, ECHS1, ACACA, CSRP1, HNRNPM, ANAPC16, SON, MAP3K20, TNS3, PGM2L1, PCMT1, NCAPG, BAG6, RBBP7, SIRAL1, SLC1A5, PXN, DSP, TDRD3, AGPS, PRDX6, RFT1, DLG5, PMM1, FANCI, VDAC3, NFX1, CDA, PDLIM5, ALG3, HDLBP, RRM1, NTPCR, DOHH, SLC25A10, BPNT1, GFPT2, DNMBP, SERBP1, SPTBN1, VIM, NIT1, SAAL1, MAPRE3, RAI1, METTL16, NUP188, DNAAF5, FLII, CPSF1, MED1, MYO1E, GNPNAT1, FTSJ3, CBLB, NPC1, TIMM50, RUFY1, MORC3, SLC25A13, STAT3, RPS21, XPO1, POLA1, PSME4, HSPA9, CCDC86, PAXX, IPO4, SPTY2D1, GMPS, DPYSL2, CAMK2G, TBC1D13, ERAL1, FASTKD4, ZC3H11A, CPNE3, PTPN1, RPL14, IDH1, ARHGEF1, COPG1, SART3, DCTN1, INCENP, CEBPZ, SH3PXD2A, CORO1C, TCP1, ATP6V1A, NR2C2AP, PREP, PPP1R12A, GOLGA4, PLAAT3, SEC61A1, VDAC2, OSTC, SLC25A1, UBA1, MLST8, MYO19, CLASP1, RANBP9, LPP, PRPF38B, ZNFX1, THEM6, RFC3, HNRNPH1, TLE5, SDHB, UMPS, SEC61B, EXOSC3, COQ8B, TRIP6, PAK4, RPS8, RANBP6, SLCO4A1, TNPO1, RCCD1, CNOT12, SLC25A4, TMEM161A, RTN4, PPAT, RPL27A, FAS, ZDHHC24, BRAT1, NUMA1, CSTF2, PSMD9, EIF2B4, OPA1, ADRM1, SACK1B, GPATCH2, PRKAA2, KIF11, RAB29, EXOSC5, CNN3, GLYR1, SUZ12, PRPF19, XPO4, SPECC1, RPL23, CDC42EP2, NOPCHAP1, MPZL1, CDKN2A, CISD2, PDE12, ABCF3, NDOR1, NEDD1, SMAD4, RANBP10, LPCAT1, TPX2, AGFG2, PPP2R1A, TMPO, PPID, CSE1L, DENND4A, MORF4L2, ACTN1, TMEM33, CAPRIN1, MYO1C, TOP2A, BAIAP2L1, TP53BP1, RAF1, IWS1, EPG5, DCAF8, CBX4, GDA, USP15, UBA52, AMPD2, NUP35, PPP2R2A, MAVS, HNRNPU, TGFB1I1, EIF2B5, CEPT1, GRSF1, TMEM184A, RAC1, NUP85, ZNF740, MAP2K6, HMCES, PPP6R1, PTBP3, RPN1, RPS6KA1, PRAF2, MYO1B, MTHFD1L, BHMT, SHKBP1, PIGQ, RBM12B, CEP55, GHDC, SLK, GPX4, GOLGA2, MTCH2, TMEM45A, RPS6KA6, CASP9, ARHGEF7, ZCCHC8, CTNND1, UTP23, WIZ, LRRC59, MRPS30, CNOT9, MINDY3, TNFRSF1B, AGAP3, SPR, MAP4, XPO7, SH3GL1, DNPEP, CCDC51, GTF3C1, PCBP1, WLS, SRPRB, RPLP1, SLC38A7, PMPCA, ELL, NT5C1A, SCCPDH, BIRC6, RSL1D1, TXN2, ESPN, CCT3, RHOT1, MTFR1, DDX19B, DDX20, LRRC41, SMOC1, CLPX, FBXO30, CXorf38, RAB34, MYL6, CRKL, GEMIN5, SLC6A12, ADK, SSRP1, HEXIM1, TUT7, RIMOC1, SLC4A1AP, TSEN15, MPST, SNAPIN, ARFRP1, RILP, PDCD11, CDR2L, PWP2, ILKAP, MOB4, FITM2, THOP1, LEMD2, EXOC1, RPL10, PLXNB2, LARP4B, NFKB1, ENG, COASY, NEURL4, LUC7L2, YTHDF2, ZW10, ACOT2, BLM, CENPB, UPF3B, CASP5, HIP1, CD2AP, PPFIA4, AHNAK2, UTP15, POLDIP2, HTT, VDAC1, CIAPIN1, EXOC8, CMSS1, UNC45A, RTRAF, MRPL44, UFL1, SMPD4, USP22, SNRPC, PRKAR1A, TXNL1, DHX30, UGDH, KIF4A, PPM1B, CPS1, BAZ1A, SURF6, GSTP1, ARFGEF2, HSPA4, CDK16, VPS53, RFC5, STT3B, ALDH6A1, MED15, HSPB8, WASHC2A, IST1, NOP58, PPP1R11, MSH6, PLPP6, RPAP1, DLG1, CEP85, NAA40, CCDC25, COL6A1, ITCH, UBQLN4, TTI2, PRRC2C, PLK1, DRAP1, LGALS1, TWF2, NEK6, SSB, FDFT1, NDUFB11, EIF2D, KIF2C, TMEM201, MCM3AP
Column: 41467_2022_34953_MOESM2_ESM.xlsx-CysOX2-Genename
Caption: The original version of this Article incorrectly omits Supplementary Data files **1**  Supplementary Data 1

Genes (207): TPI1, CCT4, RPS21, HSPA9, IPO5, HADH, CCT7, SNRPB, DYNLL1, PPIA, GAPDH, RBBP7, PGAM1, GLUD1, WDR82, CNP, LOC102724023, COPB1, AARS1, MYOF, NCBP1, RPL9, ALDH3A2, NUMA1, RPL30, RPS3A, HINT1, VIM, TPR, CAND1, CHORDC1, PELP1, MAP4, TRNT1, PRDX6, GSPT1, GCAT, U2AF2, TXNRD1, PNP, PSMA7, UCHL1, RPL5, RAN, MOB1A, RPS16, FSCN1, DSTN, ATP2A2, DDX23, SRSF1, SMU1, SLIRP, TXN, MACROH2A1, MYH9, ARPC2, PSMD11, HSPA2, CS, DNAJA1, SMS, DECR2, THOC1, LACTB, AKR1C3, NASP, RPL15, RPS3, RPS5, MYL6, CLTC, ALDH3A1, PSMB3, FKBP1A, OSBP, PSMB7, PPP1CB, VCL, ELOB, MAPK3, SERBP1, RPS28, RPL6, ZFR, HSPA8, ISYNA1, PSMA6, YWHAZ, MGST3, EEF2, MGMT, FLNB, EIF3A, RPS17, RPL3, MRTO4, HNRNPC, UBL5, RPS27A, HDLBP, PNPO, SQSTM1, RAC1, FASN, ATP5F1C, HGS, GSS, NPM1, SNRPD2, EPRS1, P4HB, EGLN1, CFL2, AHCY, ENAH, LGALS1, DDX5, KYNU, CCT6A, ARPC3, LDHA, UBA3, ILF3, PFN1, GSR, CPSF3, PFKP, FLNA, PSMB2, UBE2Z, MIF, QPRT, STIP1, DDX3Y, UGP2, RANBP1, GPI, CUL1, SRP14, DERA, RPS12, PARK7, GDI2, CAPZB, HDGF, RPS6, FAM120A, RPS20, PRDX1, PGK1, CFL1, CTPS1, CNDP2, ADSL, VPS35, BLMH, ACLY, LYPLA2, GSTP1, BBS12, CORO1C, ITGB1, PAFAH1B1, HMOX2, ANXA1, RAB4A, FABP5, DHX15, LRRC59, CAT, LASP1, TPM4, RPS2, AKR1B1, RAB8A, PKM, BRIX1, RPL12, RPS15A, TBCB, ACAA1, PTGES3, CPLX2, PSMC1, PRKAR1B, S100A10, EIF5B, LSM4, PARP1, HNRNPA1, ALDH1A1, ATP6V1A, ESD, EIF2S3B, UBE2V1, TLN1, IAH1, PHB1, EIF3C, IPO4, CAPN2, NAA15, BOLA2, FKBP4, MTREX, EIF2S1
Column: 41467_2022_34953_MOESM4_ESM.xlsx-SB-216763-Genename
Caption: The original version of this Article incorrectly omits Supplementary Data files 1–**3**  Supplementary Data 3

Genes (210): FLNB, UBA1, ATP6V1A, RPL3, TXN, CCT8, CTSB, UBA3, CAD, UBA2, CHMP1B, ROCK2, SF3B3, HNRNPR, EMG1, CTPS1, CAPRIN1, CUL4A, FSCN1, MATR3, FN3KRP, AKR1B1, RMP64, CORO1C, RPL12, RPL5, LSM4, P4HB, SRP14, GCAT, SHMT2, PSMB3, RPS20, DKC1, RPS25, SLIRP, RPS28, CAT, CFL1, COTL1, NASP, PLEC, CHORDC1, FAM120A, AIFM1, PEPD, DAZAP1, THOC1, G6PD, SERBP1, MACROH2A1, ATP2A2, EEF2, FLNA, HPCAL1, LRRC59, PGK1, TST, DSTN, GDI2, ALDH3A1, MYO1E, PRDX1, AHCY, MYO5A, SRC, PSME3, CAPN2, MYL6, RPS3A, HNRNPC, MVP, RPS5, HDLBP, YWHAG, HSPA2, VCL, DERA, CLTC, ANXA1, HADH, TRNT1, ANAPC7, FABP5, LASP1, TPI1, COPB2, PSMA6, PRKAR1B, IPO4, GSTP1, PCNA, CCT7, RPS3, LYPLA2, SPTBN1, CCT3, HNRNPU, NAA15, LDHA, MRPL44, RAB1A, SMS, IGF2BP1, RPL15, FKBP4, VIM, EIF5AL1, AARS1, GLRX, NIBAN2, RACK1, KYNU, NLN, PRPS1L1, PCBP1, GAPDH, AP2A2, HNRNPM, MYH9, PPP1CB, ACAA1, PPIA, PFAS, SNRPB, UCHL1, CNDP2, RPS27A, PARK7, SNRPC, PPP6R3, RPS17, CS, LGALS1, HINT1, EIF3A, GPD2, IPO5, PFKP, YWHAQ, DDX5, DDT, CUL1, DDX39B, RPS2, PSME1, MAPK3, RBBP7, RPS15A, ARL6IP1, PSMB7, EIF3C, AKR1C1, HADHA, CBR1, ACAT1, TKFC, PSMC1, GSTO1, CCT6A, TLN1, GSR, MIF, LACTB, CPLX2, SNRPD2, NUMA1, HMOX2, SPR, SRSF1, PKM, EXOSC10, CSE1L, BLMH, MAP4, GPI, HSPA8, HDGF, RPL9, HSPD1, CES1, DYNLL1, ALDH1A1, PGAM1, DHX15, RAN, PEBP1, PDIA6, COPB1, MYOF, PLS3, RPLP0, STIP1, SFN, MDH2, FASN, DDX3Y, CCDC25, PSMD8, PNP, IDI1, KPNB1, ACLY, HSPA4, BANF1, AKR1B10, HSPA9, REXO2, RPS16, EIF5B
Column: 41467_2022_34953_MOESM4_ESM.xlsx-BIM-IX-Genename
Caption: The original version of this Article incorrectly omits Supplementary Data files 1–**3**  Supplementary Data 3

Genes (291): RPS15A, RPS26, STIP1, GPI, RPL5, PGAM1, CAPRIN1, PNP, GCAT, ILKAP, CTSB, PSMD8, ATP6V1B1, DBN1, IPO5, RPS2, GAPDH, RPL24, FLNA, SPTBN1, CSE1L, P4HB, LASP1, LGALS1, LOC102724023, CORO1C, RAC1, UGP2, NLN, SAE1, HINT1, UBA2, MAP2K3, CES1, CCT6A, HNRNPA2B1, EIF3C, RPS11, SRP14, HARS2, RPS25, CCT4, MYL6, CAMK2D, U2AF2, HDGF, SRSF1, RANGAP1, DSTN, PFAS, HMOX2, NME2, QPRT, RBBP9, NUMA1, RPS20, ACTN1, GNG12, ACLY, PYGB, RPSA, DDT, PSMD1, LDHA, BANF1, MYO1E, CFL1, RPS17, WDR82, MGST3, FKBP4, VDAC3, RPS6, VCP, PCBP1, ACTR3, SF3B6, IDI1, RACK1, BROX, ACAA1, BAX, EIF5B, ANXA7, PKM, PNPO, BLMH, DDX23, CMBL, HNRNPR, ATP5F1C, VPS35, SMU1, CNDP2, FLNB, MDH2, RPL13A, RPS5, NOP10, CUL4A, CAT, TPM4, G6PD, RPL12, UCHL1, PFKP, SF1, CCT7, RPS16, EIF3A, TLN1, LRRC59, SNRPD2, CBR1, TCEAL4, RPL9, DECR2, GLRX, PSMB2, RPE, HNRNPM, CAP1, MAP4, AKR1B1, EIF6, MRTO4, HNRNPAB, TXNRD1, MYOF, FABP5, GSR, CCT5, VIM, DYNLL1, PSMC1, DDX39B, RAB4A, EPRS1, WDR77, HPCAL1, CTTN, MDH1, EIF2S3B, EPHX1, TPI1, DHX15, AKR1C3, LYPLA2, ESD, HNRNPDL, EIF2S1, SQSTM1, MIF, CRYZ, YWHAG, ANXA1, HSPA8, APEX1, ACAT1, USP9X, MOB1A, STRN, SHMT2, MATR3, CPSF6, ACY1, PLS3, PARK7, PEBP1, PELP1, PSMB1, UBE2V1, PRKDC, DTYMK, FASN, UBA1, PRDX1, PSMD11, ABCF2, HSPA9, GMPS, RANBP2, EGLN1, GSTP1, CAPZB, HMGB1, FKBP1A, FSCN1, RPS29, RBBP4, LACTB, PLEC, BOLA2, PRKAR1B, PPIF, RAB34, CPOX, EEF1A1, COTL1, ARPC2, MRPS9, NAA15, RPS4X, IPO4, SPR, HSPH1, SLIRP, KPNB1, CLTC, CASP8, CALR, AHCY, THOC1, ETFB, CHMP1B, CAD, VCL, ATP6V1A, AKR1C1, HSPA4, PPP1CB, DDX17, ELOB, NPM1, HSPA2, MYH9, CTPS1, RPS21, ACOT7, RPS3A, RPL6, RANBP1, SMS, RAN, SRC, PSMA7, PARP1, GSTO1, STRN4, DDX5, EMG1, HADH, HAT1, RPL28, PSME1, ARPC3, PSMB3, HDLBP, PAFAH1B2, UGDH, CAPN2, TXN, RBBP7, PGK1, AARS1, RPL18, GPS1, PFN1, DERA, CORO1B, MGST1, ALDH1A1, TPR, PSMD4, RPS3, CCT3, NONO, CPLX2, EIF5AL1, EEF2, RPL18A, RPS28, OLA1, FAM120A, IGF2BP1, RPL14, RPL3, MRPS35, MAT2A, COPB1, CYP4F11, CPSF3, SNRPB, KYNU, IAH1, RPL30, LSM4, BPHL, HNRNPD, PSMB7, PPIA
Column: 41467_2022_34953_MOESM4_ESM.xlsx-Bio-Genename
Caption: The original version of this Article incorrectly omits Supplementary Data files 1–**3**  Supplementary Data 3

Paper: PMC9700698
